Paper: PMC4404103
Source: Rummagene, which extracts columns of genes from supplementary tables. Genes are given as human symbols even where the study used another organism, and not in the table's order.

Column: pone.0123966.s009.xlsx-Supplementary_Table_S8-Upstream_Regulator
Caption: implicated other pathways (S6 and S7 Tables) and predicted upstream pathways affected by olanzapine (**S8 Table**)  Potential Upstream Regulators.Upstream regulators from Ingenuity Pathway Analysis. The table contains the following Excel column headers: A—Upstream Regulator; B—Fold Change; C—Molecule Type; D—Predicted Activation State; E—Activation z-score; F—p-value of overlap; G—Target molecules in dataset; H—Mechanistic Network(XLSX)  Click here for additional data file
Genes (1118): AATF, ABCB4, ABCB6, ABCB7, ABCC8, ACACA, ACLY, ACO1, ACOT8, ACOX1, ACTA2, ACTN4, ACVR2B, ACVRL1, ADAM10, ADAM17, ADAMTS12, ADCY3, ADCYAP1, ADGRG1, ADIPOQ, ADM2, ADORA2A, ADRA1A, ADRA1B, ADRA1D, ADRB1, ADRB2, ADRB3, AFAP1, AFP, AGER, AGT, AGTR1, AGTR2, AHR, AIFM1, AK1, AKAP13, AKR1B1, AKT1, AKT2, ALB, ALDH1A2, ALOX12, ALX4, ALYREF, AMBN, AMOT, AMPH, ANGPT1, ANGPT2, ANKS1A, AP1M1, AP3D1, APAF1, APBA2, APC, APLN, APOA1, APOB, APOC1, APOE, APP, AR, ARF3, ARHGAP26, ARHGEF12, ARHGEF17, ARHGEF25, ARID1B, ARNT, ARNT2, ARRB1, ATE1, ATF1, ATF2, ATF3, ATF4, ATF5, ATF6, ATF6B, ATF7, ATIC, ATM, ATN1, ATP1A2, ATP2A1, ATP2A2, ATP2B2, ATP6V1B1, ATP7A, ATP8A2, ATXN1, ATXN3, AVP, AZGP1, B4GALNT1, BACE2, BACH1, BAG1, BAG6, BAIAP3, BARX2, BCL2, BCL2L12, BCL3, BDNF, BIRC5, BMP10, BMP2, BMP6, BMP7, BMPR1B, BNIP3L, BRAF, BRCA1, BRD2, BSCL2, BTG2, C1QL1, C5, CA4, CABIN1, CALCA, CALCR, CALHM1, CALR, CAMK2D, CAMK4, CAPN2, CAPNS1, CASP1, CASQ2, CAT, CAV2, CBL, CBX1, CBX3, CBX5, CCK, CCL11, CCL18, CCL5, CCM2, CCN1, CCN2, CCN5, CCNA1, CCNI, CCR1, CD160, CD28, CD38, CD40LG, CD44, CDC14B, CDC42, CDC42BPB, CDK9, CDKN1A, CDKN2A, CDT1, CEBPA, CEBPB, CELF1, CETP, CHAF1A, CHCHD6, CHI3L1, CHL1, CHRM1, CHRM2, CHRM3, CHUK, CIITA, CIP2A, CITED2, CKAP4, CLCA2, CLCN7, CLDN1, CLDN7, CLEC11A, CLOCK, CLTC, CLU, CMA1, CMYA5, CNGA3, CNGB3, CNTF, CNTNAP1, COL10A1, COL18A1, COL1A1, COL4A3, COL6A1, COL9A1, COLQ, COMMD1, COP1, CPT1C, CR1L, CREB1, CREBBP, CREM, CRH, CRIPTO, CSF1, CSF3, CSHL1, CSRP3, CST3, CST5, CTH, CTNNB1, CTSB, CUL4A, CUL4B, CXCL12, CXCR4, CXXC1, CYB5R4, CYBA, CYP11B2, CYP19A1, CYP1A1, DAB2IP, DACH1, DAG1, DCN, DDB1, DDB2, DDIT3, DDR1, DDR2, DDX17, DDX5, DEAF1, DEF6, DGAT2, DHX8, DICER1, DKK1, DLX4, DMD, DNAJA4, DNAJB4, DNASE1L3, DNM1L, DNMT1, DOT1L, DPP3, DRAP1, DRD2, DSP, DST, DTNBP1, DTX2, DUSP1, DYNLL1, DYSF, E2F1, EAF1, EBF4, ECE1, ECE2, EDEM1, EDN1, EDNRA, EFEMP1, EFNA1, EGF, EGFLAM, EGFR, EGLN1, EGR1, EGR2, EGR4, EHD1, EHHADH, EID1, EID2, EIF2AK2, EIF2AK3, EIF2B2, EIF4E, EIF4G2, ELAVL1, ELF4, ELK1, ELK3, ELK4, ELL, ELOA, ELOVL2, ELP1, ENTPD7, EP300, EPAS1, EPC1, EPGN, EPHB1, EPO, ERBB2, ERBB3, ERBB4, ERN1, ERN2, ESR1, ESR2, ESRRA, ESRRB, ESRRG, ETS1, EYA2, EYA3, EZH2, F10, F2, F2R, F2RL1, F2RL3, F3, F7, FAAH, FABP5, FAF1, FAM3B, FANCD2, FANK1, FAS, FASLG, FBLN2, FBN1, FBXL2, FBXL20, FBXL5, FBXO32, FBXW7, FGF1, FGF10, FGF13, FGF14, FGF19, FGF2, FGF21, FGF4, FGF7, FGFR1, FGFR4, FHIT, FKBPL, FLI1, FLT1, FMOD, FMR1, FN1, FNDC5, FOLR1, FOS, FOSL1, FOXL2, FOXM1, FOXN2, FOXO1, FOXO3, FOXO4, FOXP1, FRMD6, FSCN1, FST, FTH1, FTL, FTMT, FXYD1, FZD8, GAPDH, GAST, GATA2, GATA4, GATA5, GCG, GCK, GCLC, GCLM, GDF2, GDNF, GFAP, GH1, GHRL, GIMAP1-GIMAP5, GJA1, GLI1, GLIS2, GLRX3, GMNN, GNA12, GNA13, GNA15, GNAQ, GNB1, GNB2, GNE, GNMT, GNRH1, GNRH2, GPAM, GPC1, GPD1, GPER1, GPI, GPR37, GPX1, GRM5, GSAP, GTF2I, GTF2IRD1, GUSB, H1-2, H1-6, H2AX, H6PD, HAND1, HAND2, HBEGF, HBP1, HDAC4, HDAC5, HDAC9, HERPUD1, HEY1, HEY2, HEYL, HFE, HGF, HHEX, HIF1A, HIF3A, HLX, HM13, HMGA1, HMGN1, HMOX1, HNF4A, HNRNPAB, HNRNPD, HNRNPK, HNRNPU, HOPX, HOXA10, HOXA4, HOXA5, HOXC8, HOXD3, HRAS, HSD17B4, HSF1, HSF2, HSPA5, HTATIP2, HTT, IBSP, ICMT, ID1, IDH1, IDH2, IFNG, IFRD1, IFT57, IGF1, IGF1R, IGF2, IGF2BP1, IGFBP2, IGFBP7, IKBKB, IKBKG, IKZF1, IL13, IL15, IL17A, IL1A, IL1B, IL2, IL27, IL2RG, IL3, IL4, IL5, IL6, ING3, INHA, INHBB, INS, INSIG1, INSIG2, INSR, IPMK, IRAK4, IREB2, IRF8, IRS1, IRS2, IRX4, ITCH, ITGA3, ITGA5, ITGA6, ITGAV, ITGB1, ITGB3, ITGB4, ITGB6, ITM2C, IVNS1ABP, JADE1, JAK1, JAK2, JAM2, JUN, JUNB, JUND, KAT2B, KCNJ11, KCNJ2, KCNMA1, KCNQ4, KDELR1, KDM4A, KDM4B, KDM5B, KDM8, KHDRBS2, KIDINS220, KIF26B, KIFAP3, KISS1, KITLG, KLB, KLC1, KLF1, KLF11, KLF15, KLF2, KLF3, KLF5, KLF6, KLF7, KLK4, KNG1, KRAS, KRIT1, KSR1, LARGE1, LCAT, LCMT1, LDLR, LEP, LEPR, LETM1, LGALS1, LGALS3, LIF, LIPE, LMNB1, LONP1, LOXL2, LPIN1, LPL, LRP1, LRP2, LRP8, LRPAP1, LRRC8C, LTBR, LYL1, MAD2L2, MAGED1, MALSU1, MAN2C1, MAP2K1, MAP2K3, MAP2K5, MAP2K6, MAP2K7, MAP3K1, MAP3K3, MAP4K4, MAPK1, MAPK10, MAPK14, MAPK3, MAPK7, MAPK8, MAPK8IP1, MAPK9, MAPKAPK2, MAPKAPK3, MAPT, MARCKSL1, MATN3, MAX, MB, MC1R, MCAM, MCL1, MECP2, MED1, MED13, MED30, MEF2A, MEF2B, MEF2C, MEF2D, MEIS1, MET, MIF, MITF, MKX, MLX, MLXIPL, MLYCD, MMP2, MMP9, MPRIP, MRPL12, MRPL14, MRTFA, MRTFB, MSTN, MTA2, MTM1, MTOR, MTPN, MUC1, MYBL2, MYC, MYCN, MYD88, MYF5, MYF6, MYH1, MYH6, MYOC, MYOCD, MYOD1, MYOG, NAA10, NAA15, NAB2, NCAM1, NCK1, NCOA2, NCOA6, NCOR1, NCOR2, NCSTN, NDRG1, NECAB3, NEDD9, NEIL2, NELFB, NEUROG1, NF2, NFATC3, NFATC4, NFE2L2, NFE2L3, NFIX, NFKB1, NFKB2, NFKBIA, NFYA, NFYB, NFYC, NGF, NGFR, NHERF1, NKX2-1, NKX3-1, NMB, NME3, NOS1, NOS2, NOTCH1, NOTCH3, NOX4, NPC1, NPPB, NPR1, NR0B2, NR1H2, NR1H3, NR1I2, NR1I3, NR2C2, NR2F1, NR3C1, NR3C2, NR4A1, NR4A3, NRAS, NREP, NRF1, NRG1, NRG2, NRIP1, NSD2, NTF3, NTRK1, NUAK1, NUBP1, NUBPL, OBP2B, ODC1, OGA, OGT, OPN4, OSBP, OSM, OXT, P2RY1, PAK3, PALLD, PAPOLA, PAPPA, PAX3, PAXIP1, PBX1, PBX2, PCBP1, PCBP4, PCK1, PCLAF, PDE3A, PDGFB, PDGFRA, PDLIM2, PDPK1, PDX1, PDZK1IP1, PECAM1, PGK1, PGR, PIAS1, PIK3CA, PIK3R1, PLA2G5, PLAG1, PLAGL1, PLAT, PLAUR, PLCB1, PLCG1, PLCL1, PLCL2, PLEKHO1, PLIN1, PLIN5, PLN, PLP1, PLXND1, PMCH, PML, PNKP, PNN, PNPLA2, PNPLA8, POLG, POLR2A, POMC, PON2, POR, POU5F1, PPARA, PPARD, PPARG, PPARGC1A, PPARGC1B, PPM1A, PPP1CA, PPP1R14B, PPP1R3A, PPP1R9B, PPP2R2A, PPP2R5B, PPP3CA, PPP3R1, PPP5C, PPY, PRDM16, PRKAA1, PRKAA2, PRKAG3, PRKCA, PRKCB, PRKCD, PRKCE, PRKCZ, PRKDC, PRKG1, PRL, PRLR, PRNP, PROK2, PROX1, PRR13, PSEN1, PSEN2, PSENEN, PSMB9, PTCH1, PTEN, PTGER4, PTGES, PTGFR, PTGR2, PTGS1, PTGS2, PTH, PTK2, PTPA, PTPN11, PTPRR, QPCT, RAB1B, RAB27A, RAB5B, RAB7A, RAC1, RAC2, RAD9A, RAF1, RALBP1, RAMP3, RARA, RARB, RARG, RASSF5, RBM3, RBPJ, RCAN1, RCE1, REL, RELA, REN, RER1, REST, RET, RETN, RETNLB, RFX1, RFX2, RFX4, RFXANK, RGL1, RGS2, RGS4, RHO, RHOA, RHOC, RHOJ, RHPN2, RICTOR, RING1, RIPK2, RLIM, RLN2, RNASEH2B, RNASEL, RND2, RND3, RNF126, RNF17, RNF7, RNGTT, ROCK1, RORA, RPS6KA2, RPS6KA4, RPS6KA5, RTN1, RTN2, RTN3, RTN4, RUNX2, RXRA, RXRB, RXRG, RYK, S100A14, S100A4, S100B, S100P, SAMD4A, SAT1, SATB1, SBDS, SCAP, SCD, SCN7A, SCP2, SCX, SEL1L, SELENOS, SEMA3F, SEMA7A, SERPINA3, SERPINF1, SERPINH1, SERTAD2, SETD3, SF1, SFTPA1, SFTPC, SGCB, SGCD, SGMS1, SHC1, SHC3, SIAH2, SIM1, SIRT1, SIRT6, SIX2, SIX4, SIX5, SKIL, SLC13A1, SLC16A1, SLC17A6, SLC1A2, SLC22A1, SLC22A2, SLC25A13, SLC29A1, SLC2A1, SLC37A4, SLC51B, SLC5A5, SLC6A2, SLCO1C1, SLK, SMAD1, SMAD3, SMAD4, SMAD5, SMAD7, SMARCA4, SMARCB1, SMARCD3, SMC3, SNAI1, SNCA, SNRPD1, SNTA1, SNX17, SOAT1, SOCS1, SOCS3, SOD1, SOD2, SORCS1, SOX1, SOX11, SOX15, SOX2, SOX3, SOX4, SOX9, SP1, SP100, SP2, SP3, SP4, SPARC, SPDEF, SPHK1, SPI1, SPOCK1, SPON1, SPRED2, SPTBN1, SPTLC2, SQSTM1, SRC, SREBF1, SREBF2, SRF, SRFBP1, SRRM1, SRSF2, SSRP1, STAT3, STAT4, STAT5A, STAT5B, STAT6, STIM1, STK11, STK38L, SUPT16H, SURF1, SUV39H1, SYNCRIP, SYVN1, TACC3, TAF4, TAF4B, TAF6, TAX1BP3, TBP, TBPL2, TBX5, TBXT, TCF21, TCF7L2, TEAD1, TEAD3, TEAD4, TERT, TFAM, TFAP2A, TFAP2B, TFAP2C, TFAP4, TGFB1, TGFB1I1, TGFB2, TGFB3, TGFBR1, TGFBR2, TGM2, THBS1, THRA, THRB, THY1, TIMP3, TLE1, TLR7, TLR9, TMBIM6, TNC, TNF, TNFRSF12A, TNFRSF1B, TNFSF10, TNFSF11, TNFSF12, TOB1, TP53, TP53INP1, TP63, TP73, TPM2, TREM1, TRH, TRIB1, TRIM24, TRIM28, TRIM54, TRNAU1AP, TRPC4AP, TSC2, TSPO, TTN, TUBB3, TWIST1, TWIST2, TXN, TXNIP, UACA, UBD, UBE2E1, UBE2I, UCP1, UGT2B4, UPF2, USE1, USF1, VCP, VDAC1, VDR, VEGFA, VGLL3, VGLL4, VHL, VIPAS39, VPS18, VTN, WDR13, WFS1, WNT11, WNT16, WNT3A, WNT5A, WT1, WWC1, WWTR1, XBP1, XRCC6, YAP1, YBX1, YY1, ZAP70, ZBTB17, ZBTB5, ZBTB7C, ZBTB8A, ZC3H14, ZDHHC21, ZFPM2, ZMIZ2, ZNF148, ZNF496, ZYX

Column: pone.0123966.s007.xls-ILK_Signaling-Symbol
Caption: (e.g., glycolysis, lipid metabolism, EIF-2 signaling/protein synthesis pathway, apoptosis, etc.), bioinformatics implicated other pathways (**S6**)  Genes altered by Olanzapine in Canonical ILK Pathway.This table contains the following Excel column headers: A—Symbol; B—Entrez Gene Name; C—Ensembl; D—Fold Change; E—Location; F—Type; G—Biomarker Application(s); H—Drug(s); I—Entrez Gene ID for Human; J—Entrez Gene ID for Mouse; K—Entrez Gene ID for Rat(XLS)  Click here for additional data file
Genes (39): ACTA1, ACTB, ACTC1, ACTN2, AKT2, CFL1, CREB3, FERMT2, FLNC, FN1, FOS, ITGB1, ITGB6, JUN, LIMS1, MAP2K6, MYH1, MYH10, MYH2, MYH3, MYH4, MYH6, MYH7, MYH7B, MYH8, MYL1, MYL2, MYL3, MYL6B, PLPP3, PPP1R14B, PPP2CA, PPP2R1A, RHOA, RHOB, RHOC, SH2B2, VEGFA, VIM

Column: pone.0123966.s008.xls-Calcium_Signaling-Symbol
Caption: lipid metabolism, EIF-2 signaling/protein synthesis pathway, apoptosis, etc., bioinformatics implicated other pathways (S6 and **S7**)  Genes altered by Olanzapine in Calcium Signaling Pathway.This table contains the following Excel column headers: A—Symbol; B—Entrez Gene Name; C—Ensembl; D—Fold Change; E—Location; F—Type; G—Biomarker Application(s); H—Drug(s); I—Entrez Gene ID for Human; J—Entrez Gene ID for Mouse; K—Entrez Gene ID for Rat(XLS)  Click here for additional data file
Genes (32): ACTA1, ACTC1, ATP2A2, CASQ1, CASQ2, CHRND, CREB3, MCU, MICU1, MYH1, MYH10, MYH2, MYH3, MYH4, MYH6, MYH7, MYH7B, MYH8, MYL1, MYL2, MYL3, MYL6B, PPP3R1, PRKACA, TNNC1, TNNC2, TNNI1, TNNI2, TNNT1, TNNT3, TPM2, TRDN
